Paper: PMC10824242
Gene lists read by software from the paper's tables and supplementary files (Rummagene). Names were converted to human gene symbols, whatever the organism studied; row order is not kept.

Column: jp3c05697_si_001.pdf-0-S10
Genes (6): RPS13, RPS15, RPS16, RPS17, RPS18, RPS19
